Source: Rummagene, which extracts columns of genes from supplementary tables. Genes are given as human symbols even where the study used another organism, and not in the table's order.

Genes (853): GJD3 CSTA CCDC7 FAT3 ARHGAP15 NACC2 CRK CCDC158 AGMO B3GALT1 DLG2 DISP1 UBE2T GCOM1 UGGT1 OTUD7A FLNB DAPK2 AMBN RAD51B AFDN RBBP9 TMEM117 KCNC2 SEZ6 RAPH1 SNAP25 PID1 LHFPL2 PCLO PEPD RCOR3 PCDHGB1 NTRK3 SH3KBP1 FKBP5 ARHGAP10 ADPGK SLF1 FHIT LUZP2 NMBR SDC1 ARFGAP3 CYP7B1 CCSER1 CORIN NXN UGT1A10 CFAP92 ENTREP1 PCDHGA2 LEMD1 PTGS1 ORC2 PGLYRP2 PAPOLA VASH2 LATS1 SH3D19 COL4A4 EXOC2 UGT1A8 LRMDA GABBR2 RPS6KA2 XKR4 TTC7B VIT NKAIN2 ATL3 DOK6 ARSF TERF1 RBPMS2 ADRA1A VSIG10 PDE11A SLC38A12 MCPH1 TIAM2 AFF3 SCMH1 ERICH1 IGF1 NRIP1 KLHL3 RASSF5 IPCEF1 MDGA2 MYLK IGFL2 FARS2 PMS2 ITPRID1 TGM7 AHCTF1 PLXNC1 CEP89 PTPRD CERS4 KCNB2 PMFBP1 LITAF FAM227B GPR108 ACOX3 TXLNB SLC35D2 LRBA INPP4B FREM1 SORCS3 PHACTR3 NOMO1 CYP11B1 LSG1 PLEKHA7 HMBOX1 DIP2B TMC2 GRHL2 PLCB4 PASK DLC1 APBA1 FUT9 PRMT3 MAP4K3 KCNJ6 MSR1 SLC36A1 GPD1L LRRC8D SYN2 SOS2 TPX2 ZNF285 HYLS1 GSG1L ATG7 GCLM VPS13B CSRNP3 WIF1 CNBD1 SYCP3 ATP6V0E1 GTF3C4 MAML2 SEMA5B CTNNBL1 GSTCD XKR6 EBF2 ABCA12 SERPINA11 MYZAP CLYBL ABCB5 LAMC3 P3H2 PCDHGA3 SPIDR ARHGAP28 TNFRSF18 TOP3A PCDHGA11 DCDC2C ADGRG2 KRT77 GALNT15 PIEZO1 C4orf17 DNAH5 LRRC4C POLQ CD36 ZFAND4 CECR2 EFCC1 MANBA HTR3B KRABD5 HPX ST8SIA2 ABCA13 GFM2 IQCJ ZNF804A TNNI3K DACH1 ADAMTSL3 TRERF1 UIMC1 CRLF2 CHCHD3 SLC8B1 RASGRF2 MCFD2 PIK3IP1 WDR27 CDH18 CACNA2D1 JMJD1C AVEN C9 EML4 DCAF12 CSNK1G2 CCDC74B SLCO1B3-SLCO1B7 NRAP RBMS3 PAM ABCC8 SLC22A14 ACAP3 GPRC6A APBA2 SEMA4D FARSB IMPG1 SNX29 NRP1 GHR NDST3 MGAT5B CDX4 RASA3 CALCB BTBD16 POU6F2 TMC8 HFM1 RABGAP1 GRXCR1 SDK2 ZNF761 ZNF7 HINFP CELF2 OR2T11 DAW1 CACNA2D2 CA8 SP100 NELL1 SPATA17 CCKAR TYW1B APLF CEP162 JARID2 NRXN3 CHST1 PCDHB3 MAP3K19 PCDHGA12 CENPQ CD58 MTHFD2L SUCLG2 TPST1 VTA1 PIEZO2 COL23A1 NTAQ1 TAF6 VPS45 PDE1C WNK4 SDK1 PAAF1 MOB1B EIF4G3 NMNAT3 ANXA10 HAGH TSPAN14 FBXL17 KCNIP4 SLC35F3 TEPSIN UNC13D KANK4 PRIMPOL SULT6B1 FAM107B PPARGC1B PTPN9 AGBL2 DAP3 NRXN1 COL25A1 CNTN4 TOX2 GLI3 MYOM3 SULT1B1 TXNDC16 KNTC1 MPZL1 GALNT11 ASTN1 ACAD11 CHMP3 PCDHGA7 NDUFAF2 RNF185 TYR XPR1 ATP9A NIBAN1 GBP4 PSD3 EXOC3 HMGCLL1 POGZ SLC15A1 CPE GRM4 SULF1 NLRP12 COL6A5 MGAM2 HIPK3 THSD7B SLC44A5 GABRA2 CCDC92 GRIK2 SLCO1B1 EXOC6B DLGAP1 MACROD2 NR6A1 ABI3BP NAALADL2 TULP4 NGLY1 XYLT1 PKLR GJC3 TENM2 GABRB1 MCC ATP11A MAML3 ABCC9 ERC2 HIP1 MBD5 ASRGL1 ANXA13 AJAP1 PTPRU RGS6 BIVM SMG5 NLGN1 TTC39B FNBP1 TENT4A FOXO3B DTHD1 UQCC2 FOXP1 STON1 COMMD10 RAP1GAP2 RALYL SMAD2 PPP1R13B TMEM127 SRBD1 MYRIP PPP1R3A SMCO4 RGSL1 PLCXD2 ADAMTS2 WDHD1 EVC POFUT4 SBNO2 SCGB2B2 CLEC16A SLC16A9 PLA2G4C PAH CCDC171 LRRC31 EMX1 RASGRF1 ZMYM2 ZFAND3 LNX2 KATNA1 SASH1 PALM2AKAP2 NTN4 MPPED2 RSL1D1 SGMS2 LRRIQ4 BANK1 SNTG1 SLC39A11 ZNF257 C8orf34 CFAP299 NRG3 ISM2 EPB41L4A WDSUB1 MRPL14 PTPRG DNAJC15 NUBPL RAB38 EIF3H KCNQ3 NOL4L FANCA EEPD1 BNC2 CACNA2D3 RNF150 TOP1MT PDLIM7 EVC2 COG2 UGT1A9 ZNF552 CUL1 CACNA1I EXOC4 ADRA1D TINAG LDB2 GOLGB1 FAM120B PLEKHM3 AFG1L NRCAM CSMD1 KDM1A PDE4D ANK3 ABCC3 SLCO6A1 RNF138 APPBP2 KLRB1 MIGA1 DROSHA NUP214 ZFYVE26 CNTNAP2 SV2C PHYHIPL ACSM5 KIF19 ARHGEF37 TADA2A ADGRL3 ABCA5 FBP1 ABCG2 PGPEP1L MTRFR RELN SUSD6 CCDC191 FMNL3 SLC38A2 EVA1A STXBP4 MTMR6 GAB3 PLD5 CDK12 XRCC2 F8 MLLT6 FREM3 RAB22A SUGCT BCAT1 TMEM80 TPTEP2-CSNK1E DDX31 KAZN NAV2 H3C10 MATCAP2 RMP64 ZNF804B GNAQ RIGI PCDHGA4 DBF4 RNF24 RNF103-CHMP3 RERGL TAFA4 CD9 ME1 ZNF430 SGK1 FOXM1 NPHP4 GRB10 GRAMD1C NDUFA9 ANO10 WDR49 NARS2 PIK3C2G GPR19 PLPP7 GALNT18 C22orf39 TAX1BP1 MGLL IQGAP2 ACVR1C SFMBT2 LNP1 ZBTB7C PCED1B PCDHGA9 GPC6 SLC23A2 RNASEH2B PCDHGB5 USP3 ARK2C DPYD EXPH5 TMTC1 GPM6B TGS1 EYS CMKLR2 ZNF486 SVOPL NBAS VEPH1 COL22A1 TRPC7 DOCK1 MLIP DUSP16 TMCC3 C1QTNF3 IQGAP1 BCKDHB ALPL GRAMD2B PHTF2 ADARB2 MADD ADAR AGBL4 RAD54B GRIN2A ARHGEF15 DIAPH2 ATP8A1 SMYD3 TRAF5 CHN2 TRIM77 KLHL7 ALG9 VSNL1 WWOX IER5 OSMR SLC22A2 PRSS55 FGF7 MYO1D RTL4 GPBP1 IL2RA IQCJ-SCHIP1 ERBB4 GRID1 SCN8A TMEM132D PCDHGA8 NAV3 VPS54 POLK OLFM3 SNX22 SOX4 ZNF480 PTCHD4 PCP4 PLPBP PCDHGA5 PCDHGB4 CPHXL RTEL1 CPNE7 IL1RAP PCDHGA10 TNFRSF13B BMP4 MITF UBAP2 PLA2G5 PRKG1 TENM3 POLI FGF12 LDLRAD3 POLR3B ISY1 KYAT3 AFP CDH13 SH3TC1 VTI1A ARHGAP24 PPP3CC TUT7 MMUT APOO TCERG1 CFHR3 GRB2 CTNNA3 EDARADD SGF29 GLRA2 PCNX2 KIF18B SLC17A7 ISY1-RAB43 AP1M1 RUNX2 PLCXD1 COL11A1 CLDN1 SYNE3 ADAMTS9 NRG2 DCHS2 EPB41 C2CD2 SLC44A1 IMMP2L FHIP1A ATP6V1B1 CAMK1D CDH9 NOS2 ATF2 HPSE2 PCDHGB7 CSMD3 ROBO1 TTLL11 LTBP3 NEGR1 DNAH11 DAPK1 PPP4R4 TECTB AR CDH12 LRP1B TSHZ3 EPHA2 TRIM67 PARD3B ELF1 IL1RAPL2 FCAR IQANK1 FSTL4 GPR158 PGM1 SGCZ RRAGD COL5A1 SLIT3 ZNF451 BCAS4 HSDL2 FBXO38 CRTAC1 ARL2BP ANKLE2 CELA2B CDHR1 XPNPEP2 RGS10 UNC5B ANO2 CYP3A4 POT1 VPS13A PPP2R2B ZNF623 C8orf88 INIP LRATD1 VWA3B GRIK1 SLC39A10 BEND4 MAL2 ZNF93 CDH17 COL24A1 PCDHGA1 BNIP2 EPHA6 ZNF106 GRM7 TSGA10 BCAS3 PPP1CC CENPS-CORT DSG1 DCAF10 GABRR3 MAN1A1 ARHGEF28 ASTN2 ITPR3 KCNMA1 ABLIM2 BDP1 KLF8 PARP15 UBLCP1 GRIN2B SPATA6 ATRX MICU2 EEFSEC ZDHHC20 B4GALNT3 LPAR3 EVPLL AKAP10 PLPP4 NINJ2 SV2B PCDHGB6 GABRB3 CTNND2 TASP1 BIVM-ERCC5 FPGT-TNNI3K AGK FBXL7 SZT2 FAM114A2 CLEC1A TRPM2 CFAP43 OAZ2 FARP2 TBXAS1 FRMPD4 NCOA7 RABGAP1L NIPBL PZP TRAK1 STON1-GTF2A1L DMRT1 CDIN1 MYH10 PCDHGB2 DCDC1 HHLA2 PROKR1 CHST8 RAB3IP EPS15 PCDHGB3 C16orf86 TMEM242 NALF1 SLC25A18 CRIP1 TOR1AIP2 TRABD2B RB1CC1 HMCES EDIL3 ABCB11 KCNAB1 TTC39C TNFRSF8 ZNF891 WDR70 PCDHGA6 LTN1 STK31 PTPN13 TTC5 SERPINB5 CSTPP1 PKIA PDE8B CFAP77 CALN1 CNTN1 GRSF1 DENND5A OTOGL SPAG16 SOAT1 GPR174 SMCO2 ELOVL4 NBEA ZRANB3 CREB5 CAP1 RAI2 TUSC3 KIRREL3 CFAP46 ZNF90 DHRSX KIF3B MARCHF11 PTPRQ ARHGAP22 ROPN1B EIF3E PDZRN4 SLC1A3 TPO CUX1 SUPT3H TMPRSS9 C12orf42 PCDH11X FRMD3 FRRS1 NEK4
Column: 41431_2025_1817_MOESM3_ESM.xlsx-Supplementary_table_3-Gene_stable_ID; 41431_2025_1817_MOESM3_ESM.xlsx-Supplementary_table_3-Protein_stable_ID

Genes (854): PDE11A SH3TC1 DNAH5 NLRP12 TOX2 PRSS55 NXN RASGRF1 MATCAP2 SEMA5B LATS1 KLHL7 NAV3 KCNC2 GRAMD2B PCDHGA4 PLA2G5 WDHD1 TMC2 PCDHGA12 PIK3C2G MGAT5B ROBO1 CLYBL IQGAP1 SLC44A5 CACNA2D2 CDH17 USP3 RTEL1 CMKLR2 ZFAND4 ORC2 NAV2 IQANK1 ARHGAP28 PCDH11X GCLM TXLNB GPD1L C2CD2 ERC2 EXOC2 PPP1R3A CORIN PAAF1 ANO10 AKAP10 RGS10 CUX1 HIPK3 SLCO6A1 DBF4 KRABD5 VSIG10 TAF6 LTBP3 POT1 TOP1MT SDK2 LRRC8D PPARGC1B ALG9 PLEKHA7 RABGAP1L GPM6B GJD3 MYO1D ZFAND3 PTGS1 KCNMA1 HSDL2 CUL1 ZNF486 AGMO PPP2R2B ENTREP1 MBD5 PMS2 GBP4 CA8 CHN2 ABCC9 CTNND2 GRSF1 MLIP AVEN UGT1A9 COL4A4 GRIN2B VPS13A DCDC1 IPCEF1 GRM7 APPBP2 HAGH KYAT3 SORCS3 TENT4A C8orf88 FBP1 GALNT11 FCAR PLPBP EVC2 TYR AGBL2 TNFRSF18 HMCES PROKR1 COL6A5 NOL4L PLPP7 PTPRQ CAP1 SP100 GRIK1 PCDHGA11 LRBA GPR108 IGF1 TTLL11 CFAP299 SV2B ST8SIA2 DOK6 RAI2 C1QTNF3 ATP6V1B1 SZT2 ATRX GRB2 NRXN3 PCDHGB5 FARSB THSD7B ATG7 PCDHGA7 CHCHD3 EPB41 SLCO1B3-SLCO1B7 SYCP3 ZNF257 NBEA EDIL3 EVC KRT77 UQCC2 XKR4 SERPINA11 EXOC3 BCAT1 NTN4 RAB3IP PLCXD2 RPS6KA2 FRMD3 SNAP25 TPTEP2-CSNK1E LRRIQ4 KIF19 EXOC6B PCDHGA2 RBMS3 KDM1A MARCHF11 PARD3B DOCK1 GABRB3 SLC22A14 TTC7B GRIN2A ASRGL1 KIF3B ARL2BP EPHA6 NEK4 COL23A1 ZNF761 FGF7 PTPRU OR2T11 ZNF106 C9 EDARADD NKAIN2 SMCO4 KATNA1 TOR1AIP2 PHACTR3 SULT1B1 ABLIM2 DCAF12 BCKDHB PLCB4 DROSHA SGMS2 PSD3 CD9 ZRANB3 CPNE7 DCDC2C BNIP2 DAW1 COL24A1 SLC8B1 CDH12 ADGRG2 CCDC74B CALCB RNF24 FNBP1 TEPSIN GNAQ GABRR3 ARK2C DLGAP1 PIK3IP1 COG2 SPATA17 PCED1B MGLL ARHGAP22 EPHA2 JMJD1C IQCJ-SCHIP1 PTCHD4 FAM120B CERS4 SPATA6 XPR1 ABCA12 DNAJC15 SLC44A1 NELL1 KIF18B CNBD1 IMPG1 EMX1 PKIA DHRSX POLI NMNAT3 TPX2 ATF2 SPAG16 PCDHGB7 EVA1A KANK4 RABGAP1 TGS1 ARFGAP3 MYRIP MANBA RUNX2 DMRT1 DNAH11 PHTF2 CAMK1D KNTC1 DENND5A FGF12 TNFRSF13B RNF138 LDLRAD3 RNF103-CHMP3 DTHD1 SUGCT KCNQ3 LITAF GRB10 PCNX2 C22orf39 SCN8A GAB3 PAPOLA AFP NR6A1 ZNF93 TRIM67 ALPL APBA1 HYLS1 CDHR1 GRAMD1C ANXA13 FOXO3B HIP1 VIT FARS2 TMCC3 PKLR SLC35F3 FANCA TECTB LEMD1 KLF8 MADD ZNF285 VTA1 ANKLE2 C16orf86 KLRB1 TIAM2 NRCAM TUT7 ADRA1D PLXNC1 STK31 CNTNAP2 ADRA1A FBXL7 XYLT1 UGT1A10 APOO ADAMTS9 MOB1B SERPINB5 SUCLG2 CELA2B EXOC4 AJAP1 SUPT3H CHST8 ZNF623 CPE WWOX ELF1 TXNDC16 BMP4 DUSP16 ADAMTS2 SCMH1 H3C10 NOMO1 MIGA1 STXBP4 SFMBT2 SGCZ PASK MMUT SV2C POFUT4 CTNNBL1 OTUD7A EXPH5 HMBOX1 CDH18 PGLYRP2 EIF3H CDX4 LAMC3 KCNJ6 IGFL2 NTRK3 SLIT3 CNTN4 LRP1B STON1 ADAMTSL3 NRP1 MAP4K3 UIMC1 GALNT13 CSTPP1 PLD5 TGM7 FKBP5 SYNE3 TADA2A MAN1A1 RELN APLF GPBP1 SLC23A2 SGK1 PCDHGA1 MITF JARID2 OLFM3 GPR174 UGT1A8 RGSL1 NMBR TINAG RRAGD RASGRF2 CEP162 CLDN1 RASA3 TCERG1 FREM3 ACSM5 PLPP4 GRIK2 IQGAP2 RAB38 TTC5 DLC1 CD58 PLEKHM3 DAPK2 CDK12 DPYD LNX2 FOXM1 ELOVL4 SLF1 GPR158 ROPN1B RALYL RMP64 SEMA4D NRG3 NUBPL KLHL3 ABCA5 CRLF2 SH3KBP1 TUSC3 GABRA2 PCDHGA5 NIPBL MCPH1 VPS54 SLCO1B1 FHIP1A DCAF10 MAML3 MTMR6 CFAP46 CSRNP3 DIAPH2 ADPGK ATL3 FPGT-TNNI3K SVOPL ZNF891 PCDHGB1 PCDHGB2 NACC2 ZBTB7C UNC13D ARHGEF37 TTC39C COL25A1 CECR2 SLC39A10 DAPK1 CRTAC1 SMCO2 BCAS4 GJC3 SNX29 CFAP92 SCGB2B2 ITPRID1 VTI1A ADAR ABCC8 UNC5B PTPRG B4GALNT3 CFAP43 SBNO2 NTAQ1 PPP1CC GPC6 RB1CC1 IL2RA FMNL3 WNK4 SEZ6 CALN1 STON1-GTF2A1L ASTN2 VSNL1 SUSD6 CPHXL AGK VEPH1 INIP SOS2 MCFD2 CYP3A4 ABCC3 TBXAS1 NRG2 CSNK1G2 ZNF804B CEP89 DAP3 FAM227B CSMD1 TPST1 ATP8A1 ABI3BP WDR27 AFG1L TAX1BP1 ARHGEF15 NALF1 POU6F2 BEND4 SLC25A18 SLC38A2 ME1 ACAP3 POLR3B GRXCR1 TMPRSS9 WDR70 PDE4D ZNF480 TMEM127 CCDC92 TENM2 HFM1 MICU2 ABCG2 RBBP9 ADARB2 BANK1 CFAP77 UBAP2 OAZ2 POLQ RBPMS2 LPAR3 ANO2 FLNB TMEM242 PIEZO2 RAPH1 ATP9A CHMP3 CCDC171 C12orf42 TMEM80 CCKAR BIVM ISY1 KCNIP4 PDLIM7 AGBL4 ARHGAP15 ACOX3 PCDHGA8 ARHGAP10 DIP2B ATP11A TAFA4 GALNT15 ABCB11 GLI3 EBF2 PPP4R4 RIGI GRID1 AHCTF1 LRRC31 PCDHGA3 CDH9 FUT9 EEPD1 PGM1 FAT3 MSR1 CFHR3 LDB2 GLRA2 PGPEP1L MAL2 COL11A1 MYOM3 FBXL17 TNNI3K SASH1 IMMP2L OTOGL PCDHGA9 PCDHGA10 CYP11B1 MLLT6 GCOM1 LNP1 NIBAN1 WDR49 VPS13B NUP214 ASTN1 B3GALT1 NCOA7 XRCC2 NOS2 FRMPD4 BNC2 XKR6 DACH1 NINJ2 LTN1 CCSER1 FHIT TPO RERGL CSMD3 PTPN13 SRBD1 TMEM117 CTNNA3 PDE8B PCP4 COL22A1 CRK CLEC16A DCHS2 CACNA2D1 EPS15 SPIDR TMEM132D HTR3B GSTCD RAP1GAP2 PTPRD GHR LRRC4C CD36 KCNAB1 NDUFAF2 IQCJ DISP1 GALNT18 PDE1C PTPN9 SLC16A9 MRPL14 SH3D19 BCAS3 COL5A1 TRAK1 PCDHGB3 SLC17A7 PAH UBE2T NRAP ANK3 SULT6B1 PID1 FARP2 CDIN1 WDSUB1 UGGT1 TOP3A ISY1-RAB43 PPP1R13B MGAM2 GRM4 MAP3K19 TASP1 C4orf17 MYZAP SOAT1 ZNF552 MPZL1 NGLY1 TRIM77 ABCA13 ACAD11 TTC39B ZDHHC20 KIRREL3 GTF3C4 HHLA2 POGZ MDGA2 AP1M1 ATP6V0E1 ERBB4 RAD54B SOX4 GFM2 SLC22A2 POLK LRMDA MACROD2 ERICH1 EPB41L4A DLG2 PPP3CC HPSE2 PIEZO1 RASSF5 GABBR2 VWA3B TYW1B TSPAN14 GSG1L OSMR EIF3E ZNF7 PCDHB3 LRATD1 TRERF1 SLC15A1 TSGA10 ZNF430 NRIP1 PCDHGB4 CCDC158 RAB22A SDK1 ZNF804A EYS ADGRL3 IER5 ARHGAP24 ANXA10 TULP4 SGF29 NAALADL2 DSG1 CSTA SDC1 RAD51B NARS2 MAML2 F8 NBAS RCOR3 KAZN PLCXD1 FBXO38 TNFRSF8 PCDHGA6 VPS45 ZMYM2 FRRS1 TRABD2B TSHZ3 RGS6 BTBD16 PLA2G4C NEGR1 TMC8 UBLCP1 INPP4B HPX SMYD3 TERF1 MYLK APBA2 ARSF CACNA1I CENPS-CORT SLC1A3 ZNF451 NDST3 GPRC6A FOXP1 GABRB1 RNF150 PCDHGB6 ACVR1C ITPR3 GPR19 C8orf34 ZNF90 RNF185 PZP HINFP BDP1 TRPM2 EIF4G3 LHFPL2 AMBN RNASEH2B MTHFD2L PDZRN4 FAM114A2 SLC39A11 PMFBP1 MYH10 NRXN1 PALM2AKAP2 DDX31 SNX22 PAM PRMT3 HMGCLL1 COMMD10 ZFYVE26 MPPED2 PCLO SLC35D2 PEPD CELF2 PRIMPOL EVPLL NPHP4 GRHL2 MCC IL1RAP SULF1 GOLGB1 TENM3 CCDC191 PHYHIPL BIVM-ERCC5 TMTC1 EML4 PARP15 EFCC1 LSG1 MTRFR ISM2 CRIP1 KCNB2 RTL4 CACNA2D3 CYP7B1 FAM107B FSTL4 VASH2 CDH13 NLGN1 CENPQ AFDN TRAF5 RSL1D1 NDUFA9 ABCB5 PRKG1 CNTN1 CREB5 AFF3 SLC36A1 CCDC7 SMAD2 CHST1 FREM1 IL1RAPL2 XPNPEP2 EEFSEC TRPC7 AR ARHGEF28 SMG5 SYN2 SLC38A12 P3H2 SNTG1 CLEC1A WIF1 LUZP2
Column: 41431_2025_1817_MOESM3_ESM.xlsx-Supplementary_table_3-approved_gene_symbol

Genes (106): ATG7 TBXAS1 DPYD SLC44A1 COG2 CNTNAP2 ABCA12 MLIP TOP3A MADD FBP1 CNTN1 SUGCT FARSB BDP1 HFM1 AGK CACNA2D2 UQCC2 TMC8 NDUFAF2 ARL2BP AMBN PLPBP BCKDHB PCLO ABCA5 EXOC6B CPE DNAH5 EYS ABCB11 RMP64 NARS2 GRM7 CORIN XYLT1 TENM3 ANK3 NBAS CYP7B1 VWA3B RNASEH2B NUP214 NRCAM XRCC2 LRBA TAF6 MTRFR CDHR1 IGF1 CD36 OTUD7A NRXN1 GPC6 GFM2 PMFBP1 HPSE2 TASP1 ANO10 EXPH5 GRXCR1 CACNA2D1 CLDN1 CA8 WWOX NXN OTOGL PAH ATP9A TRAK1 ANKLE2 LAMC3 EXOC2 UNC13D NGLY1 FANCA MMUT COL25A1 VPS13A VPS13B FARS2 MANBA DENND5A CDIN1 HYLS1 PEPD CSTA NPHP4 UBE2T ATP6V1B1 P3H2 MCPH1 SPIDR ADAMTS2 CTNNBL1 ZFYVE26 NUBPL TPO PMS2 PLA2G5 NDUFA9 ALG9 TSGA10 DNAH11 DAW1
Column: 41431_2025_1817_MOESM3_ESM.xlsx-Supplementary_table_4-Gene_stable_ID; 41431_2025_1817_MOESM3_ESM.xlsx-Supplementary_table_4-Protein_stable_ID; 41431_2025_1817_MOESM3_ESM.xlsx-Supplementary_table_4-approved_gene_symbol

Genes (806): CNTNAP3 GPR174 PCDHA11 PLEKHA7 RCC1L SEMA5B NQO2 PCDHAC1 CALCB SDAD1 NPIPA3 S100A7A EXPH5 GRAMD1C OR2T11 PRR33 MCPH1 VTI1A C1orf105 WDSUB1 ARFGAP3 RPL10 SIK3 GRAPL TRIM77 PCDHA4 SMOC2 CACNA2D1 ADRA1A C4orf17 RPS6KA2 RNF31 SLC5A10 CPNE7 PRR20E CCDC63 CYP4A11 UNC93A SLC36A1 SDK2 TPTE TGM7 VIPR2 CSMD1 THSD7B CIMAP1D IFITM3 IDS NFATC1 CD177 MLLT6 TENM2 CCNK ANKRD36 WDR74 FOXO3B CPHXL MUTYH ZNF845 FLNA ABCA13 UBAP1 SDC1 MYRIP SERF1B AFP ZNF480 LATS1 GRSF1 STK31 JADE3 DNM3 UGT1A8 CDHR1 ZSCAN5A MATCAP2 SSC4D SLC43A2 RAB3IP CFAP43 CENPQ BTC RMP64 PEPD H3C10 PPP4R4 CCDC191 CHMP3 PDE1C EVC2 AGMO MFSD11 PCDHGA10 VPS37B B3GAT1 CT45A1 MECOM DISP2 HIC2 PDPK1 RCAN3 USP43 PIEZO1 TMEM268 EFCC1 IL2RA ZNF451 ZNF534 NOMO1 TYR SPATA6 FOXM1 DNAH11 DAP3 ACSM2A ARHGAP39 COL4A4 ZFP1 ABCC8 TMLHE LSG1 FHIT COG2 MYO1D NOTCH2NLA FBXW10 ATP6V1B1 PAM TPST1 NEK4 RGS7BP ANKRD18A SAA2-SAA4 FMNL3 ITPR3 TRERF1 EVC PCDHAC2 IL1RAPL2 LRRIQ4 TCAF2 ZNF705B GPAT2 PNLIPRP1 PTPRQ INIP ARHGEF10L C16orf86 GADL1 MAL2 TNFRSF18 RERGL VEPH1 LAMA1 RNF138 PCDHA10 SLC41A3 ARHGAP24 POGZ KIF3B TRIM49D1 SLC25A18 GJC3 PCDHGA8 PRSS55 MUC4 DAZ4 SAA1 NPEPPS HIP1R PCDHGA7 TRIM58 IPCEF1 ASTN2 ANTXRL PDXDC1 SYNE3 RMND5A UQCC2 NUDT14 ZNF12 CDH9 ASTN1 CES1 CA4 CPE BMP8A SAA2 ELMOD3 PDE4DIP HEXA CNBD1 SNX6 ALDH1L1 TRIM51G SOX4 NLGN1 POLR3B MALL PCDHB3 SMYD3 POT1 APOL1 CHCHD3 RAD54B POTEF PCDHGA4 CAPN12 NELL1 SERPINA11 ERBB4 ANXA10 PCDHGA2 TUSC3 CYP4A22 OR2A1 PANK4 GAS6 RAB38 MPHOSPH6 MMEL1 NINJ2 CHRNA7 TRPC7 SYT9 TECTB ABCG2 PPARGC1B DAPK2 OR2G6 ACSM6 CLEC9A PALM2AKAP2 KANK4 CMC1 LCE1C LOC122539214 DDT CD47 PCDHA3 EAF2 NXF2 TRIM67 ACAD11 KLHL7 SDK1 PCDHGB5 KLRB1 MADD TCAF1 TMEM50A ZNF493 RNF185 SNTG1 PDE11A COMMD10 SLC15A1 CROCC KRTAP10-2 CFAP46 MACF1 SPTBN5 NUP62 SFTPA2 WASHC2C CYP2F1 GPIHBP1 DMC1 DAZ1 XYLT1 RBM14-RBM4 CDH18 POFUT4 HFM1 GTF3C4 ZNF623 ANKRD30A MLIP CTRB1 TMC2 DPY19L1 TMEM185A NBPF26 CCDC74A B4GALNT3 SULF1 S100A7 ADAMTS7 WDR59 ZNF492 EXOC3 ATP11A CCDC9B KANSL1 FLNB ARHGAP28 ECH1 UGT2A3 DSG1 RPN1 CT55 TKTL1 MICU2 SRBD1 DROSHA CFHR3 RAP1GAP2 NIPSNAP2 PHTF2 UBE2L3 SPDYE10 ZNF737 SLCO1B3-SLCO1B7 JMJD7 ZNF98 NDUFA9 INPP4B NGLY1 WDR70 GPR158 STX5 SGK1 PCSK7 KIF1A SETD3 HPX ERICH1 THNSL2 WASHC2A PAH UNC13D FBXL7 SPOCK2 PCDHGA5 NARS2 BSG RBM4 ZNF600 ELF1 TGS1 GTF2IRD2 MYZAP PDPR AKR1C1 PCDHGA12 LHFPL2 ARHGEF5 CRLF2 VIT SLC44A1 PCDHGB2 SPP1 C2CD2 ABCA8 SLCO1B1 DCHS2 SPANXC CHN2 AQP12A SLC22A14 IQANK1 FAM47E CRLF3 C9 SLC35F3 POLK HARBI1 GTF2IRD2B NOMO3 RPSA2 EPS15 COL24A1 ZNF93 POLI FARSB CAVIN1 PCDHGA11 ZNF285 METTL23 MOB1B CDH12 FGF12 PTGS1 CCDC158 OR5D3 LHX2 FLG PCDHB2 BTBD1 TNFRSF10D KRTAP4-7 DAZ2 NRG3 CYP4Z1 CACNA1F DUOX1 BCKDHB RABGAP1 APLF ZFYVE27 VPS13A HGSNAT MAP3K19 CNTNAP2 DUSP16 SEC22B DDX31 SLC22A2 GNA14 ACAP3 EPHA2 GJD3 MYLK EDEM2 PLA2G5 PCDHA13 PACS1 PCDHGA9 ACER1 ZNF99 PCCA LRRC4C ABCC9 CCZ1B ZNF257 POLQ PCDHA2 NRP1 DPP6 ACOX3 KRTAP10-9 CCDC74B BMP8B SMG5 ABCB11 POU6F2 ZNF626 SPRY3 IER5 FAM120B TULP4 DUOXA1 ANKRD36B CALN1 NPIPB7 SV2B KLHL3 PDE8B KCNAB1 FOXP1 ZNF891 ZFP42 MCFD2 ZNF525 INPP5K CHMP1A TOP1MT AKAP3 CACNA1H ANXA13 DDTL F13A1 PCDHGB7 GPRC6A AFDN PCDHA9 AGTPBP1 CT45A5 ACVR1C NAIP PABPC1L2A PLEKHM3 INSIG1 ZNF124 EVA1A UIMC1 NUP214 IKBKG ANKH CFAP92 TYW1B GOLGA6D VPS13B LNX2 SORL1 TMCC3 UGT2B10 PLEC GALNT15 PCDHGA3 B3GALT1 PARD3B NRIP1 EAPP EVPLL COL25A1 LINGO3 CPT1C DSCAM GSTT2B PCDHA6 EYS ZNF100 GRB10 IGFL2 RAB22A C22orf39 SH3D19 HMGCLL1 ZMYM2 NLRP2 ACSM2B CST9L CLEC16A GSTT4 MPPED2 VWA3B RAB27B NPHP4 ABCA5 LGALS7B OR4C6 MGAM2 CCDC200 KCNMA1 TERF1 KIF18B SVOPL ACOT2 NBPF1 WNK4 ANXA8 BACE2 KIF19 PGLYRP4 PRIMPOL INCENP PGLYRP2 AKR1C2 TIAM2 GCLM AP2A1 ZCWPW2 SULT1B1 LYSMD4 CLEC1B OR1S1 KLC2 ZNF90 PCDHA8 GPR19 LTBP3 GSTCD ZNF417 CDX4 NR1I2 TAF11L11 SVIL SULT6B1 USP40 GOLGB1 MTHFD2L IFT46 KIF26B ZNF761 APOL4 KYAT3 ITIH6 TMPRSS9 NLRP7 IKBIP RRAGD CYB5R4 IFITM2 PLCXD2 PABPC1L2B STARD8 TNFRSF13B GLCE RCOR3 NOTCH2NLB ZFYVE26 ARHGAP10 IMPG1 SERPINB5 TNNT3 ACSM5 TSPAN14 PTPN20 GPKOW DYRK4 MICOS10 PIN4 GPBP1 CRTAP SLC2A14 UBAP2 SLIT3 ACTN4 ATP8A1 HERC2 APBA2 TREML2 SMCO4 HSDL2 PKLR ROPN1B KRTAP4-6 MPRIP TAX1BP1 SPATA17 CENPVL2 ATG7 ELOVL4 IPO4 RNF146 IQGAP2 AHRR MGAT5B SV2C FAM47E-STBD1 NCMAP FBP1 PROKR1 SLF1 CA8 STXBP5L CELA2B CENPS-CORT IQGAP1 GOLGA6C TSGA10 C8orf88 WDR49 ZSCAN5C EXD3 ABCB5 RBPJ PRMT1 RHD PCDHGB1 ADAMTSL3 RCAN1 C6orf163 JMJD7-PLA2G4B GOLGA8F ZNF552 SPAG16 TAF15 CD9 HECTD2 SNX22 ADAM10 CYP3A4 PNMA6A SAXO2 DAZ3 TPSD1 BIVM CT45A6 SWAP70 SSU72L5 GBP4 ULBP1 SLC25A53 CSTA PTPRN2 PM20D1 ZNF91 CARD8 ZDHHC20 ARMCX6 PCDHA1 PCDHGA1 ZBTB14 PZP ZNF430 RBBP9 KRABD5 DEFB107B OR2A42 WFDC13 MAP3K1 ZNF814 RETSAT FHIP1A LSP1 ARHGAP22 CSAG1 PARP15 SORCS1 AQP12B FREM1 BIVM-ERCC5 CSRNP3 SYT15B C12orf42 PCED1B SYN2 NBPF3 POMZP3 SFMBT2 KAZN C8orf34 IMMP2L ANKRD18B PCDHA7 EPN2 USP34 DAW1 ZNF808 EPB41L4A USP3 CEP162 CACNB4 DEFB107A ADAR C22orf42 BDP1 TMEM80 PCDHGB4 AFF3 TTC5 CT45A3 CCDC171 SFTPA1 TPSG1 ABI3BP AFG1L BANK1 SYCP3 EXOC4 KIF24 GCOM1 TUT7 METTL16 RUFY1 CES5A PGPEP1L SHMT1 MGLL KIF27 NPIPA1 TXNDC16 OTUD7A LAMC3 RASSF5 GPR108 CRYL1 EPHA6 ZNF585B RNF103-CHMP3 CACNA2D3 MAP2K3 STK24 TBXAS1 MAGIX RHCE TYW1 MUC20 RAD51B PCDHGB3 PCDHA5 ALPK2 SASH1 TNFRSF10A SCGB2B2 ZSCAN5B HIP1 LPAR3 SP100 RSPH10B AGK WDR27 RPRD2 ELOC CTRB2 PCDHGB6 C10orf88 CYP4F12 KCNC2 CSTPP1 IL1RAP ARHGEF15 TMC8 PTPN13 FAM114A2 TNFRSF10C CD58 JAG2 SLC71A2 UBLCP1 DPYD PCDHGA6 HEATR5A LNP1 NRAP ATG13 PMS2 PCDHA12 SDHA RBL1 DUOX2 PWWP3A SOAT1 CECR2
Column: 41431_2025_1817_MOESM3_ESM.xlsx-Supplementary_table_5-Gene_stable_ID; 41431_2025_1817_MOESM3_ESM.xlsx-Supplementary_table_5-Protein_stable_ID

Genes (806): NRIP1 IKBIP JMJD7 HEATR5A GPR158 CD177 NOMO1 SV2C WDSUB1 RBM4 ADAR ARHGAP22 RHCE SLC41A3 AGMO TREML2 SYT9 APBA2 TXNDC16 KANK4 AGTPBP1 CD9 LSP1 ZFYVE27 CLEC1B RBM14-RBM4 MAP2K3 CYP2F1 TBXAS1 FOXO3B HECTD2 F13A1 CCDC191 ZNF480 UNC13D EAF2 STARD8 GOLGA6D DSG1 NPHP4 DEFB107B CENPQ CHMP1A JAG2 S100A7A VTI1A PCDHGB6 ZNF814 GADL1 ZFYVE26 ZNF93 CCDC9B UBAP2 WNK4 CCDC200 NLRP7 PLEKHM3 SMOC2 PZP DYRK4 SAA1 PGLYRP2 C12orf42 GNA14 SAXO2 PTPN20 OR4C6 ASTN1 CDHR1 GPAT2 CACNA1F CSAG1 ZNF525 WDR27 ZNF891 WASHC2A LAMC3 KLHL3 CES1 ULBP1 MECOM ABCC9 SFMBT2 BTBD1 EPB41L4A POMZP3 ABCA5 TMC2 OR2A42 TRIM49D1 VWA3B ACSM2A B3GALT1 LSG1 SDC1 TNFRSF13B SULT6B1 SLC2A14 ZNF430 GPBP1 PCDHA11 TPSD1 ADRA1A SSC4D ELF1 KRTAP10-9 IPCEF1 KRTAP4-7 ACVR1C GTF2IRD2 SYN2 ANKRD36 ZBTB14 DUOX1 FBP1 MCPH1 PM20D1 SYCP3 FGF12 PEPD CCDC74B STK24 HIP1 DAZ3 TECTB KIF19 PDE1C KIF3B ACOT2 USP40 AKR1C2 CFAP92 RETSAT NUP214 FAM47E BMP8A NOTCH2NLB NR1I2 ERBB4 AQP12B PCDHGA7 SSU72L5 OR2A1 PCDHGB2 USP43 GCOM1 C9 PABPC1L2A NELL1 DNM3 GALNT15 CFAP43 COMMD10 RBBP9 SETD3 SEMA5B ELMOD3 CRYL1 TIAM2 INCENP OR2T11 ANKRD36B CNBD1 ZNF724 VIT B3GAT1 MLIP PCDHGA2 PTPRN2 INPP5K POLR3B DAZ1 PRSS55 CCDC74A KLHL7 RBL1 POGZ RBPJ TNFRSF10D CACNB4 PDXDC1 DUSP16 DSCAM VIPR2 PCDHA12 PABPC1L2B CEP162 BACE2 RHD ZNF12 ELOVL4 SLC36A1 HMGCLL1 GPR174 TNFRSF10C HIP1R PDE11A GPKOW SLCO1B3-SLCO1B7 CMC1 CLEC16A ZMYM2 EPS15 HFM1 SGK1 CACNA1H ZDHHC20 TMLHE PCDHGA6 MYLK PCDHGA11 PCDHGA5 UBLCP1 AQP12A PPARGC1B PCDHGB5 FLG DCHS2 CALN1 PGPEP1L LYSMD4 CT45A3 BMP8B PDPR FBXW10 SOX4 LAMA1 ZNF761 ZFP42 GPR108 ABCB11 PCDHA13 RAB22A MUC20 ARHGEF5 KIF1A PCDHGA9 MCFD2 EXOC4 NUDT14 ZNF91 CYP4A22 SMCO4 IFITM2 KRABD5 CACNA2D3 C10orf88 NPIPB7 RNF31 FLNB ACAP3 NOMO3 PLA2G5 CHMP3 RSPH10B RPRD2 CPNE7 OR2G6 PCDHGB3 MGAM2 FHIP1A DDTL SLIT3 CSMD1 SDK2 TYW1 RCAN3 PWWP3A ZNF600 PLEC NQO2 WASHC2C NAIP PARD3B GJD3 NOTCH2NLA AP2A1 C2CD2 ATP11A TCAF2 C6orf163 ZNF100 GPRC6A SPRY3 CA8 TGS1 C8orf34 NRG3 ECH1 NPEPPS LTBP3 NRAP UGT1A8 ANXA13 CPHXL TRIM67 PCCA MOB1B AKR1C1 NCMAP SAA2 COL4A4 CES5A ZSCAN5C CRLF3 ZSCAN5B PROKR1 PGLYRP4 CT55 GLCE AKAP3 GJC3 ZNF417 EVA1A PDE8B ROPN1B FREM1 ADAM10 SORCS1 PNMA6A CIMAP1D PCDHGA12 IGFL2 DAZ4 KRTAP10-2 TAF15 PCDHA7 DAPK2 ACER1 SPANXC SVIL CECR2 MTHFD2L GPR19 DEFB107A POFUT4 ATP8A1 SORL1 FOXP1 VEPH1 ZNF705B SYNE3 APLF PLEKHA7 SNX22 SULF1 TAF11L11 PTPN13 SYT15B ERICH1 RPL10 ZNF626 MPPED2 VPS13B CFAP46 MAP3K19 TTC5 S100A7 SPTBN5 ATG13 ABI3BP EVC2 GSTT2B TRIM58 GAS6 BDP1 TERF1 ASTN2 ZNF98 IPO4 ARHGEF15 FARSB ABCG2 WDR59 CT45A6 TGM7 KANSL1 HSDL2 PDPK1 STK31 CRLF2 SPOCK2 BANK1 INPP4B AHRR CDH18 MPHOSPH6 DMC1 ZNF99 C16orf86 IL1RAP CYB5R4 RGS7BP PCDHB2 MYRIP ALDH1L1 TNFRSF10A MYZAP NBPF26 ZNF737 PANK4 GPIHBP1 CCDC171 NPIPA3 PCDHGB1 ARHGAP24 SLC25A53 ZNF451 TENM2 ATP6V1B1 FAM47E-STBD1 PMS2 TMEM80 ZNF845 PRMT1 OR1S1 ACSM2B IMMP2L CD47 WDR74 LPAR3 EXOC3 PCSK7 OTUD7A RABGAP1 SLC35F3 STX5 IFT46 NRP1 SLC44A1 AFP HPX RERGL ACSM6 ANXA10 HEXA HGSNAT CHCHD3 VPS37B CHRNA7 CTRB2 KCNAB1 ARMCX6 EPHA6 SFTPA2 RUFY1 MYO1D BSG PCDHGA1 LINGO3 MICU2 CDH12 JMJD7-PLA2G4B MGAT5B LGALS7B PRIMPOL SLCO1B1 KAZN SLC15A1 TMPRSS9 DPYD NLRP2 SLC71A2 CNTNAP2 RAP1GAP2 RNF146 ADAMTS7 LRRC4C MLLT6 WDR70 CFHR3 IL2RA RASSF5 GTF3C4 TRIM77 CYP4Z1 EXPH5 SLF1 RPN1 MPRIP NARS2 SCGB2B2 NXF2 GOLGA8F KLC2 AGK COL24A1 TSPAN14 NEK4 ZNF623 KIF27 ZSCAN5A NBPF3 KCNC2 C1orf105 SLC22A2 EVC PCDHGA10 POU6F2 POLK NIPSNAP2 MAP3K1 PALM2AKAP2 RNF138 UIMC1 SPATA17 ADAMTSL3 COL25A1 PARP15 TNFRSF18 SAA2-SAA4 SPATA6 C22orf42 IQGAP2 SLC25A18 EAPP PCDHGA8 LCE1C MICOS10 PCDHA3 SHMT1 FAM120B PCDHB3 TULP4 WDR49 DPY19L1 DPP6 CDH9 GSTT4 ZNF534 SRBD1 ABCB5 ALPK2 UBE2L3 TPST1 SNX6 TSGA10 SEC22B GBP4 JADE3 KCNMA1 DAW1 PCDHGB7 PNLIPRP1 C4orf17 STXBP5L PCDHA6 AFF3 PIN4 DISP2 PCDHA8 PCDHAC1 USP34 USP3 PAM SFTPA1 MGLL ZNF585B SV2B MFSD11 CELA2B NPIPA1 EFCC1 C8orf88 EPN2 SERPINB5 RAD51B SERPINA11 MALL UGT2B10 CT45A5 ACOX3 TMEM185A GRSF1 DUOX2 IL1RAPL2 POTEF ITIH6 PAH FHIT EYS SLC43A2 PCDHA2 MUC4 FOXM1 XYLT1 CYP4A11 RCOR3 PCDHA4 TUSC3 NINJ2 IMPG1 IFITM3 TRIM51G PCED1B WFDC13 CSRNP3 BIVM SPP1 COG2 MMEL1 TMCC3 SLC22A14 OR5D3 PRR20E PDE4DIP MAL2 LRRIQ4 CENPS-CORT LHX2 DAP3 TYW1B PPP4R4 ZCWPW2 RNF103-CHMP3 POLQ TNNT3 POT1 CA4 MADD PTPRQ GTF2IRD2B CCNK PIEZO1 PRR33 PLCXD2 LATS1 ANKRD18A SPAG16 TAX1BP1 CYP4F12 C22orf39 NGLY1 CLEC9A FBXL7 SH3D19 CSTA SVOPL NLGN1 SLC5A10 ACTN4 CHN2 PCDHGA3 IER5 KIF26B KIF24 HERC2 ARHGEF10L CACNA2D1 RMP64 ZNF493 PCDHA1 IDS CD58 EPHA2 ANXA8 ABCA8 PCDHA10 TYR IQANK1 GOLGB1 ANKRD30A ZFP1 HIC2 CRTAP SDHA ARHGAP28 EVPLL GCLM ZNF90 GSTCD ARHGAP39 PCDHA5 PTGS1 PCDHGA4 KYAT3 EXD3 MATCAP2 CPE SIK3 ABCA13 FMNL3 CARD8 ARFGAP3 ZNF492 ABCC8 UBAP1 RCC1L SP100 SNTG1 THNSL2 ANKH ANTXRL CNTNAP3 TRERF1 B4GALNT3 EDEM2 GRAMD1C RPSA2 PACS1 DNAH11 CSTPP1 PHTF2 RNF185 ATG7 BCKDHB NFATC1 CROCC CAVIN1 RCAN1 GRAPL DDT ZNF257 KIF18B UNC93A CYP3A4 NBPF1 SPDYE10 H3C10 SULT1B1 CALCB MACF1 PKLR RAB27B TCAF1 BIVM-ERCC5 ZNF552 PCDHA9 TMEM50A CCZ1B CST9L FLNA LNX2 CCDC158 AFG1L RAB38 CT45A1 NDUFA9 LNP1 TRPC7 UQCC2 INSIG1 RAB3IP RAD54B DDX31 CENPVL2 RPS6KA2 ACAD11 PCDHGB4 ACSM5 ARHGAP10 TKTL1 ELOC TPSG1 DAZ2 SERF1B MAGIX SMYD3 SMG5 TMEM268 TMC8 IKBKG THSD7B METTL23 INIP CDX4 RMND5A ITPR3 RRAGD ZNF285 APOL1 CAPN12 ZNF808 TPTE SDK1 FAM114A2 VPS13A UGT2A3 SASH1 DROSHA HARBI1 CPT1C BTC TOP1MT NUP62 ZNF124 CCDC63 PCDHAC2 AFDN GRB10 SWAP70 ANKRD18B DUOXA1 TUT7 KLRB1 MUTYH METTL16 APOL4 LHFPL2 SOAT1 POLI GOLGA6C KRTAP4-6 CTRB1 SDAD1 IQGAP1
Column: 41431_2025_1817_MOESM3_ESM.xlsx-Supplementary_table_5-approved_gene_symbol

Paper: PMC12229492 (part 1 of 2)
